Paper: PMC9051620 (part 3 of 5)
Gene lists read by software from the paper's tables and supplementary files (Rummagene). Names were converted to human gene symbols, whatever the organism studied; row order is not kept.

Column: mmc6.xlsx-C_Fishers_outputs_RNAseqUP_NEW-Unnamed_1
Genes (16): CDC42EP3 PDLIM5 TNFSF4 ST6GALNAC5 PLOD2 LHX9 BDNF PLAAT3 FOXC1 RBMS3 FST GATA6 NUAK1 PDGFA S100A10 SERPINE1

Column: mmc6.xlsx-C_Fishers_outputs_RNAseqUP_NEW-Unnamed_11
Genes (9): DUSP1 ZFP36 TMUB1 ZNF580 MAFK CREB3L1 ZYX SERPINE1 KLF16

Column: mmc6.xlsx-C_Fishers_outputs_RNAseqUP_NEW-Unnamed_16
Genes (6): EZR PLOD2 NLK FBN1 LOX SMURF2

Column: mmc6.xlsx-D_Fishers_outputs_RNAseqDOWN-Unnamed_25
Genes (12): COL6A3 RNF213 NID2 CNOT1 HUWE1 ITPR2 UBR5 BIRC6 TAF1 COL12A1 DYNC2H1 TRIP12

Column: mmc6.xlsx-Broad_Extension_TPM_for_Fig2g-Associated_gene_name
Genes (23): LHX9 NDRG1 SERPINE2 FOXC1 SGK1 SERPINE1 TNFSF4 PLAAT3 S100A10 FST ACTA2 PDLIM5 BDNF ST6GALNAC5 NUAK1 PDGFA GATA6 KLF2 CDC42EP3 ITGBL1 RARRES2 RBMS3 PLOD2

Column: mmc5.xlsx-A_DiffB_q_e-10_ESF_ESFhyp_DOWN-feature
Caption: the intensity of H3K4me3 peak signals at 1700 expressed promoters (DiffBind, q < 10−10) (**Table S4**)  Table S4. Summaries of the outputs of H3K4me3 differential binding and H3K4me3 extension/compression analysis and the associated functional enrichment analysis, related to Figure 2
Genes (2244): ERAP2 C5orf15 EZH1 PGBD4 DENND5A ACTR1A IFIT3 RAD51B CBX1 ISOC2 CKAP2 KGD4 ATP6V1F SAP18 MAP4 UPF3A RPS24 TIMELESS MPLKIP TNIK ABL1 AOPEP DKKL1 GINM1 DCTN2 UQCRQ PPP4R2 ATG10 KIF5B LRP6 SRP9 TMA7 MRPS12 SFPQ MYL12B RNF213 ASPHD1 POMP THAP1 RBM22 POLA2 PRC1 RELB DHX34 STK17A ORMDL1 PHF11 EIF2D MIEN1 HNRNPK MRPL4 BABAM1 CDC7 TEFM TSACC CIART PABPC4 LRRC42 FEM1C TRAF3IP2 MED21 THAP8 NIF3L1 CITED2 AIMP2 GK HSP90B1 MDM2 CYCS ZNF706 ZNF655 ZNF791 MYOF MORF4L2 KPNB1 HSPA1L PTRHD1 UQCR11 JUN GBA1 SAFB2 CHAF1A SWAP70 C4orf46 PLPP5 RAD23B DHDDS RPS6KB2 WDR5B SLC60A2 KLF11 PCLAF NECAP1 SGTA ERCC6L2 AP4S1 COX14 DDX39A PRRC2C RO60 EIF2S1 ITPKC GANAB LACTB CRTC2 NPAT DCP2 RAP2A GPRC5A PNRC2 RBM7 NFX1 YY1 CTDNEP1 LSG1 TBCC HROB QTMAN UGCG AKT2 SPATA2 ILF2 ZFAND5 KRIT1 DPH3 PPM1K RBKS CHLSN YARS1 HCCS NUDT12 MEA1 CCDC88A WDR74 POLR3B ISCU GLRX PPP1R8 ZSCAN26 RAB13 YJU2 ZC3H6 LSM2 TAF8 VIM TSC22D2 NBEAL1 LOC730098 TRERF1 DUS3L CREB3L2 HLA-C LRRC57 TLE4 PCBP1 PCNP CDC23 RTEL1 FAM76A KIF20A EID1 RBX1 CHEK1 DYNLRB1 TAF7 RPL31 FGF7 C6orf62 ARF4 NME1 TM4SF1 IER2 RPLP1 PSMC3 PSMB4 TMSB10 RPA2 RPS19 CHRAC1 CEBPB RPL37 NUDT4 H3-3A SF3B4 RPL39 MLLT11 PAN2 TRIP12 TMEM230 ST13 ARL2 ADAM10 YIPF3 TLCD1 PCID2 ARL2BP CNOT4 SRPX2 THAP7 DDB2 HNRNPA0 LSM10 CRADD FZR1 SIK2 NUCB2 CTBS PCF11 AZI2 ZNF653 IFT38 IRF2BP2 ASPH LYSMD3 RAI1 RNF170 PKNOX1 SPAG9 MGST3 R3HDM1 SPPL2A CDC5L PPP1R37 ATXN3 SRP72 CD164 GFPT1 SMARCC1 NUP85 SF1 ZNF57 CBLB WARS2 CYB5R1 KPNA6 ODR4 KDELR1 PDLIM4 FNDC3B CDK16 DYNC2LI1 TOX4 ARF6 HDAC1 TMTC3 ZBED6 TBC1D23 MOSPD3 ATRX CALM2 BRPF3 H4C3 POLR2A BPHL HSCB EMILIN2 BLOC1S2 DBF4B MTHFD1L ZSCAN2 ZNHIT6 KICS2 EEF1G MRPL13 ALKBH6 UBE2V2 PTGR2 FANCI PPARD VPS26A SAR1A METTL1 IFIT2 HNRNPL SDF2 INTS9 LAMTOR1 SPATA24 VPS35L CKS2 TSPAN10 CDKN2D ZMYM6 SCAF11 METTL14 GTF2F1 ZKSCAN1 NCAPH SMC4 DUSP6 EXOSC8 NFYA GPATCH8 TIPRL CBR3 SAR1B ZNF428 GMFG ATXN7L3 TNFAIP8 RSAD1 GPANK1 SLC25A16 DONSON GATA2 SAV1 ANKRD40 TIAL1 ZNF410 PTPN1 MOK SYAP1 CLPB PPP1R15A CCDC117 USO1 PGRMC2 NRAS RNF141 PSMB7 ORMDL2 LCLAT1 MTX1 DDX19A SF3B3 PTCD2 NARS2 MICOS13 KCNK2 EFCAB5 ATAD5 ERG28 DNAJB12 SIDT2 SEC11A ELL2 TAX1BP3 KPNA2 VCL AKT1S1 SMIM14 AGPAT1 RPL10A PRKAR1A CRLF3 CRY2 HSPA4 RSRC2 CISD2 GPR107 LZTS3 CDK17 MEPCE PHF20 CENPM MRPL35 PTGER4 NOP10 TARBP2 PFDN6 CCDC167 RPS23 INTS4 KAT7 SGIP1 SLC25A22 DDX3X PRKAG1 MELK RICTOR TRIM26 MASP1 ATP5F1B CASP9 MRFAP1 WDR6 ZCCHC8 PIGV METTL23 IFIT1 WBP4 GLE1 MGAT2 COPS3 PRR3 TOP2A ANG MMADHC ZNF789 NDUFA11 LIMA1 RAB3GAP1 CFAP418 KPNA1 HSPA9 SENP7 DNAJB2 SLC35E3 SRRM2 ANKAR DAZAP2 FOSL1 SRFBP1 NT5C3A PPRC1 GCC2 DLST RPS11 NABP1 DPP9 KIF9 SWSAP1 ARL3 PSPC1 MTHFD1 MRTO4 ATAD3A ECD TMED1 ASPSCR1 PMAIP1 SERTAD2 PRMT5 HAUS8 L3MBTL2 MPV17L2 UBE2B SNRPD1 IER3 CHMP4B SAMD12 XRN1 DNAAF9 RAB23 CD44 DPF2 SUPV3L1 AARS1 KLHL22 CLIC1 NDUFV2 RPL35 RALBP1 ZBTB3 CCDC7 STMP1 YEATS4 ATF1 SECISBP2 CPED1 DDX27 COL1A2 SPCS1 UPF2 ISG20L2 GTF3C3 ICE2 POGZ TRIP11 RFX1 LRWD1 ARFGAP2 MRPL2 ANGPTL2 DLC1 S1PR2 CTTNBP2NL HAX1 PAIP2 RNF25 CPT2 SAT2 LMAN2L DEDD RPRD1A XRCC5 SF3B6 CHMP4A IKZF4 BIRC6 ARMH3 ZAR1L PSAP TRMO HARBI1 ASF1B WDR19 GET1 SLC25A44 SOS1 SIN3A FTH1 S100A6 CDK12 SEC23B HMG20A TRDMT1 MTCH2 PSMA3 TRIM13 NLRC5 SOCS3 ATP5MC1 BAX TOMM40 IPPK SERTAD1 RPP14 NUMA1 TCF19 IL5 EIF4A3 ZNF580 HNRNPF ALDH6A1 MAP2K3 ODAD4 RGCC MRPL48 TM2D2 OSBPL11 SCFD1 BBLN SELENOT OSER1 RPAP1 C20orf96 INTS5 ENSA PSMD12 SDHAF2 TYW2 NMI RAB1A BLOC1S6 FBXO48 GGCX EPC1 LMBR1L MGME1 RPS14 RAB33B EPM2AIP1 NUFIP1 ZNF548 APOL6 CCDC28A TAB1 TTC33 RAB21 ZFYVE19 ANP32E TIMM9 CLCN3 OGA BCL10 HIPK3 MSL1 CCN1 RABEPK DCAF1 ABHD10 TRIM45 CSNK1A1 ADGRF3 GTPBP2 HACD2 H2BC12 SMARCD1 ZNF609 DYNLT1 ANKRA2 FOS TTBK2 RBBP4 CHCHD1 CHMP1A RRM2B ANGPT1 RAB40C C19orf47 GTF3C4 TIMM17B JUNB CALCOCO2 GPBP1 CAMK1G SLC9A8 ZNF512 ZNF564 BIN3 MRPL33 MDM4 EIF3A CFAP300 NELFE SDE2 DNAJC27 UCHL3 PIK3R2 DXO NUDCD2 DDA1 BCL6 PRDM1 THADA GNG5 CDV3 SARS1 COPS8 TBC1D22B RGL2 TAF2 ARF3 CCNL1 SEC61A2 UBE2S YBX3 TASOR RNF181 UBE2T TRIB1 DLGAP5 PLSCR1 DHX8 B3GALT9 ZBTB5 MLEC CLCC1 CYB5D2 SMARCB1 CDK2 PPP1R15B H1-4 ERCC1 DDX24 ZNF335 DMAC2L SERTAD3 FGFR1OP2 ENDOV SEC61A1 NDUFS5 ADAMTS5 RIOK3 UTP6 GMCL1 OGDH ZNF438 DIS3 ECH1 MTG2 RETSAT NCOA7 AIMP1 PSMB6 ECHDC1 NDUFA13 MCM7 KNL1 RPL21 ZNF668 UBB TMEM39B SCAMP2 ACTR2 MASTL TPT1 B4GALT3 PLEKHA4 NFKB2 SMC3 MDH2 BTAF1 SDHC RHBDD3 UVSSA RIDA ITPRIP WDR20 TUG1 CAMLG HIBADH GFOD2 EIF5A INAFM1 SYT11 RPL5 STT3A SLC50A1 RHNO1 USP11 GPSM3 RAB7A POLR2K EXOSC2 UBE2M SPRED3 CLPX DERL1 GGA1 TARS2 CDC42EP4 NAA25 RPL23A MCM4 TRAPPC3 NDUFS8 ZNF576 HMGB2 CAP1 ZZZ3 EIF2S3 TATDN3 IP6K1 CENPC RIBC1 ATP1B3 FUS OSTC NICN1 ANAPC16 LDB1 UGP2 NDUFA6 SERINC3 EIF2AK4 GLIPR1L2 USP3 SLC35A2 METTL27 TP53INP2 RPN1 NTAQ1 NFKBIB DENR CEBPZ TSEN34 UBE2K CCT4 SLC7A6 ZC3HC1 SRSF4 SSR3 B9D2 RPL34 SRSF10 SNRNP40 TRMT112 MICU1 AKAP11 NR4A2 ROCK1 MRPL42 MTRF1 TRIR CNBP LDLR NOAZFP THRAP3 VDAC2 ZNF34 DOLPP1 NIPAL3 ATP6V0E1 RELT MRPL44 C21orf58 RIT1 CNOT7 SLC2A3 NDUFA2 GEMIN2 FKBP3 PRPF4 RPL7A MR1 PTGES3 FEN1 PTPN13 TAF1B GRWD1 IWS1 UTRN SRRT RPL7L1 IDE HIKESHI RBFOX2 RNF11 PGS1 LRP10 BTF3 SOS2 CACYBP ATP6V0C DCXR CCDC61 EEF1AKMT2 NSUN4 CIC NASP B2M CDC42BPA RPL36A RPL27A DNA2 ZHX1 PLIN3 NUCB1 USP33 XPO6 NFKBIZ TSG101 BUB1B CALR MEF2D CTSC FBRS ZNF81 SRSF11 FAM76B STIL PEX16 PPP2R1A MMAA ZNF672 SEPHS2 FDXR HYI ENTPD4 RRAS DYNC1I2 LCA5 RPS9 RPN2 DIMT1 SPRY4 ELL3 GOSR1 TMEM80 PRMT1 IFNAR1 CSNK1D ENAH USP53 KIF20B CLASRP BANF1 PSMD13 RABGAP1 RBM39 KAT5 SVBP EAPP SNRNP27 BTN2A2 PPIL4 C11orf65 NOP2 MBLAC1 CNOT8 FRA10AC1 MEIG1 SDR39U1 COQ10A VPS45 ARHGAP19 KLF9 HELLS LYRM1 PDCD6IP PRR13 DNAJC8 NR1D1 CCM2 RIPK2 EEA1 CENPT UBC RPL13A SMU1 SDC4 AURKB FAM234A XIAP CAPNS1 SLC38A2 NBPF3 TTC4 PPFIBP1 YIPF4 TM9SF4 EIF1 FBF1 ZFYVE16 CDKN1B PHB2 PALS1 RLF GTF2B CYP20A1 GPATCH4 SH3BP5L GEM GBE1 CENPF CAMSAP2 DELE1 EIF5 ENTPD5 MRPS7 ATXN2L OGFOD2 CIB1 ATF5 MICA NDC80 UBE2Z NCEH1 SENP6 ZNF384 ARHGAP17 TTC8 CCT8 PHACTR4 USP47 BICRAL ABHD16A ANXA5 PSMG3 GLUD1 H2AC6 WASHC5 DSEL CIPC ZNF76 CLTC RPLP2 RPL35A CREB3 EFHC1 RNF121 AHCYL1 CCAR1 PIGK DCTN4 LTAP1 CEP70 FUBP3 HSPB6 MAD2L1 FBXO46 HLA-B CREB1 MTHFSD GINS1 HNRNPD NUDT6 TUBG1 MTMR2 FGF5 CIMIP6 GATAD2B PSMD8 INTS3 ZSCAN21 ATF4 EIF3I ELF2 SSH1 BDH2 TFB2M SULF1 IFT172 HDAC5 ZC3H12C BLM INO80 ZFPL1 PTBP3 CYB5B NDUFAF1 PRPF38B WBP11 UBR1 EIF6 TRIM39 AIFM1 MRPS18C APOM RAD51AP1 ETAA1 NOL3 NECTIN2 ING4 H2AC13 PAF1 RPS3 SMARCAD1 SLC25A19 CCDC150 TUBA1B PREPL TFB1M ALYREF TFCP2 MAP1A NOP53 EIF4G2 ACAD9 PSMB5 PSMA5 G2E3 UBXN4 ADAT3 TBC1D25 CCDC28B UFSP2 MRPL54 ZSWIM1 ZNF106 COX6B1 RPL41 AIG1 RAB9A PLK4 ATG3 ROMO1 TAF1 OXSR1 RPF2 UGDH PNO1 MAPK8IP3 CSRNP2 SNAP29 RPL26L1 SOCS2 SRPRA HERC4 UBL3 VAPA ZC3H7A CNTRL KANSL2 ARPC4 PRMT2 MTIF2 DHX30 SRSF3 BTN3A3 CHTF8 TAP1 TMX1 FKBP7 YIPF5 SLC43A2 SOCS5 PSMD1 PSMD9 MICB OIP5 CCDC9 THAP10 DUSP16 GOLGB1 SLC25A3 WIPF2 GPX8 DSN1 MRFAP1L1 NAPA RPS27L CHIC2 ZDHHC17 FTL COQ6 UBE4B CCT2 INTS2 CLTA PAFAH1B2 POLR3E AMOTL2 HAUS1 TPD52L2 AVPI1 SPG21 FNIP1 HECTD1 BRD4 LUC7L DNAL1 ERH COQ7 PDHX RBM48 TBC1D16 RPL29 BTN3A1 UTP18 ZBTB2 RNFT1 RFC3 NOC3L KLHL27 TIA1 SMNDC1 SNRPD2 CC2D1B RRAGC AP5Z1 CNOT9 ENTPD7 LAYN HES4 HSDL2 TMEM237 PSMB2 MAP3K13 YWHAQ ANKRD49 ZNF846 GPN3 ATRAID FOXA3 TMF1 DNAJB1 USP9X H1-2 ADM TNFRSF10D MOCS3 ATP10D GTF3C6 BSDC1 SMARCE1 DDI2 HNRNPR FLT3LG SWI5 MIER1 MRPL14 NPRL3 TRIM8 KHDRBS1 ACTR10 UBXN6 JUND ATP2B4 RRN3 VPS18 ALDH9A1 LRCH3 ZNF140 CLK1 MED8 RERE HSPA8 TAPBP RITA1 ARMC9 MARCHF7 MAGOHB RBSN NAP1L1 CRYZL1 ELK1 TTC27 IDI1 C9orf78 NUDT5 C11orf24 SS18L2 ERF ZNF473 ATG7 KAT6B UQCC1 CALM3 XBP1 NUFIP2 FAU CAPZA1 SRSF7 DRG1 ZCCHC10 ATP2A2 ZBTB1 KITLG PITPNB RNF185 PCIF1 ZNF524 DPH1 MSL3 TOE1 DUSP5 ARNT AK6 NONO TMEM87B RPS16 VPS33A LYRM4 SFR1 ZNF784 GRPEL2 OSMR ADAMTS1 LETMD1 BCAS3 RPS15A NCSTN TXLNA RBM34 SRSF6 HSPA5 TMEM205 NUP160 TRPC4AP ATP6V0A1 GBF1 ZFP36 RAB35 WDR91 RBM4B SUGT1 LIMK2 PSMD2 ZDHHC5 BZW1 BAG3 DEDD2 PRMT9 RRP12 RPL32 GABPB2 MARCHF5 TRAPPC6B TMEM41B MBD4 HNRNPU TM2D1 ITGB1BP1 TMEM214 DDIT3 FRMD8 STOM PPIL1 DHPS NID2 STAT1 DDX50 TARDBP CCNB2 PAK2 YIF1A AP3M1 UBE2A TUBD1 DFFA KIF2C ATP6V1G1 FUBP1 KCTD20 UBXN2A AMD1 METTL16 HMCES WSB1 ATF7 PDK2 UQCC6 BTD RPS25 BAZ1B SEH1L COA7 MED19 OTUD5 SNRPB ATG2A SUZ12 RPS6 NOLC1 BYSL WDR73 HMBS SEPTIN7 UBR2 ATP5PO RBM12B TMEM79 FBXO8 COMMD4 DUSP3 SF3A1 FASTKD4 POLE3 KIFBP SLC20A1 RPS27A VPS4B PIH1D1 TRA2A CUL5 CASC3 HUWE1 SETD1A MCRS1 MCL1 PPM1D CWC22 SGF29 ARAF ARID5B TBC1D15 GULP1 ZNF414 TMEM267 MAT2A AGBL3 THUMPD3 SCAF8 RSF1 TMEM120B NDUFB9 RPF1 URM1 BTN3A2 SNAI2 MAGT1 NRBP1 ING1 ISY1 EMP1 RBM3 RLIM CFAP54 CHD3 CEP97 ASNSD1 ELL CEP170 RPAIN DNTTIP2 GNL3L RBMX PML ETFRF1 UBALD2 IFT88 MECP2 PSMA4 NPC1 SYVN1 PPP2R3C NFIL3 CAMK2D BLOC1S3 TBC1D32 PRR14L RBM6 BCLAF1 NARS1 PIGBOS1 C22orf23 ANKRD50 TMEM59 FOSB LUM RPS18 NLGN1 HMGN4 SELENOF TTPAL CNPY2 RELA EHMT2 KIF18A PCBD2 CTF1 REXO5 HNRNPC CERS5 TMEM208 RBM18 SLC25A28 FER IFIT5 RPL27 TMEM106A EOLA2 EEF1A1 RPL24 GPATCH11 PSMD11 PTCD3 GSTZ1 PLAA CCDC15 JAK2 MAP3K2 UBR5 RPS15 PSEN1 BCL2L1 PPIF WWP2 TAF13 DIAPH3 NDC1 CCDC14 CENPL RPS4X RDH11 IRF3 COL5A3 AXDND1 PPP1CB CEP135 TRMT5 PRKD2 CDADC1 WIPI1 GUCD1 FAH SETDB1 TCF25 PSME4 TMEM60 TCERG1 LSM5 EIF4A2 DUS4L MSANTD3 MTF1 DUSP10 UFD1 CEP57L1 HNRNPDL CREM PPP2R1B KPTN CYSTM1 KIAA0513 IFI35 MAP3K5 DDX5 ATP5MC2 NFATC2 GTF3C1 TENT2 COL12A1 EMC4 ZNF146 NGRN COX19 XPO1 TSEN15 CRIPT HSF1 GGPS1 NCKAP1 MIS12 N4BP2L2 GABARAPL1 YWHAG RPS26 POLR1B SUPT20H GMFB PCDH18 STAMBPL1 COL3A1 C1orf216 TNFRSF11B SMDT1 ZBTB26 ARPC5 EYA3 UACA DDX21 UBE2N TRMT13 RFXANK RAB8B VEZT RAC1 PEX11B IRF7 PPP1R10 TIMM10B VAMP1 RPS27 RPLP0 INIP NDUFB3 STK11IP PRPF38A CLIP1 HDAC6 GNG11 SRP54 SRSF1 POLRMT ZNF263 ZFP36L1 C14orf119 CCDC47 COL5A2 TFG PPP4C PRR14 CIP2A VEZF1 GATAD2A EIF3D ASTE1 PCDHGC3 C4orf36 PIAS3 HTR2B PFAS DCAF4 FAM229B MBD3 PTRH2 FGGY LMAN2 ATR ANTXR1 DDX6 APPL2 PSMC6 P2RX4 YBEY MRPL57 PSENEN TFE3 DTWD1 CFLAR NFATC4 MAPKBP1 MNT TCEAL9 RPL17 UBP1 NVL TXN USE1 PRDX3 TCTA PJA2 STMN1 PSMB10 RRM1 SECISBP2L POLH PSRC1 MRPL47 MFAP1 SART1 LUC7L3 NQO1 ULK4 SFXN3 TRAPPC1 ARMC6 MINDY1 DLAT GORAB PEX13 PSMD4 NOL11 GPX1 RPL18 RAB11B CSDE1 FAM219B PTPN14 H2AC11 DCAF11 LACC1 WBP2 HSPBP1 HBP1 ABCD3 MRPS10 WEE1 FMC1 ZNF839 H4C8 CCNH TRMT10A PSME2 ANKRD54 YY1AP1 ARSJ PICALM PPID CEP55 CCNT2 GMNN JAGN1 ZC3H15 FDPS DHX36 CORO1C KIF14 PHLDB3 TRMT10C CREBRF RAB1B FAM161A NAP1L5 TTC32 NAIF1 EEF2 APEX1 CENPH NDUFB4 LARP7 ERP29 HSPH1 EVA1C RBM5 NOL8 TMEM87A IBTK TEN1 PRRT1 STARD10 SUCO DNAAF19 ZRANB2 ARL6IP1 REL RNF168 NEURL4 PAPPA CNPY3 RAB3A LATS1 DESI1 PPIA ITPR2 MRPL1 JOSD1 FSBP CHCHD5 RBM12 TP53RK GLYCTK ESCO1 KCTD9 PGAP1 H6PD DAD1 PEX39 MMS19 DGUOK POLR3C WASF2 DPYD SNX1 RPL15 HIP1 PSMB8 CDK19 CHP1 CEBPZOS ABI3BP PVR CCNI CIAO2B EGR1 ZC3H4 LIN54 VCPIP1 MRM3 DTL H2BC21 IPO7 CDC42 CTR9 POLR3A TMED10 TMEM256 NDUFC1 DSTYK CHCT1 AP1G1 RC3H2 SNRPG PFKM RFC2 NDUFB11 HSP90AB1 ZNF77 NFAT5 THAP2 PSMC3IP CEP19 SMURF2 ERAP1 RBMXL1 ATG101 AP4E1 TRIM41 INTS14 CDCA3 MRTFA AAGAB BTG1 HIRIP3 EIF4H ATP5MK PPP1R12B PFDN1 COQ10B SLC71A1 ZFYVE26 LRIG2 DNAJA3 ZNF837 CCAR2 COX20 IFT20 RANGAP1 RBM43 HEXIM1 COPG1 UQCRH RAB10 TMEM138 TIMM44 H3-3B MAPKAPK2 RNH1 CLPTM1 KHDC4 MAT2B ANAPC7 ECT2 DNAJA1 RPL12 TMEM53 SYPL1 RPS2 SNRPC NDUFB1 MARF1 VAMP2 HECTD2 ANAPC13 DHFR2 TNFRSF19 MAPK1IP1L PPWD1 ABCF1 ELP6 SLC9B1 CINP NME6 SPRYD4 SLC25A32 DCN FASTKD5 STARD9 RBM23 ARHGAP18 TRA2B CTSK USP49 MAN2A1 ZNF226 DYNC2I2 NXNL2 SIRT4 TXN2 PHF1 STXBP3 SYF2 TIMM8B RNF114 CYB5D1 OAZ2 GORASP2 SP100 PITRM1 MTCH1 CATSPERG PABPC1 KCTD2 GTF2F2 TRIM22 POC1A APOL2 STAMBP LSM4 WDR89 BTBD9 LTV1 ZDHHC7 TOMM20 DYNC1H1 HNRNPA3 H3C4 DCAF7 DR1 COL6A1 CHURC1 KDM5A EEF1B2 AKR1A1 RBM15 SRRD TRMT1L SEC24C PIP5K1A H3C13 PAICS H3C12 RPL26 POLB ZBED8 GMEB1 TCP11L2 STK40 EIF4E TMUB2 RPL23 ARHGEF12 CCDC121 NUDT2 RPL3 COPS4 TMEM69 ZNF79 CUTA MRPS23 ZSWIM9 UQCC2 VPS37B RAD9A CDK7 PGLS CDC25A SOCS1 BTN2A1 TSPYL2 PPIG RING1 TRIM69 MAPK1 B3GALNT2 ZNF770 CCDC32 USPL1 RIOK2 MTO1 RPS3A ELOB SRGN GTF2E2 TRNAU1AP NRDC ATG16L2 SERINC1 SF3B1 RNPC3 RHBDD1 GNPNAT1 NOP58 KRR1 SKP1 GTF2H1 ADAMTS6 ANKLE2 USP36 RNF44 PSMB1 TMOD3 AP5S1 NAT10 HMGN2 GOLGA5 SPOP ELK4 LSM1 CALU RP2 ODC1 SMG9 PUM1 HNRNPH2 ZBED11 TUBA1A RNF13 CDC27 ZSWIM8 TOB1 RPS10 ESPL1 ISG15 PCM1 ARSK HRH1 ABCE1 PAFAH1B1 TIMM17A DIPK1A TDP1 TMEM67 CBY1 TNRC6A DVL2 U2AF1 SNAPIN TTC1 BORCS6 HP1BP3 DCBLD2 EIF4B SLC39A7 HNRNPA1 SLTM AP2A1 UBAP1 TP53BP2 BORCS7 CDHR3 MTRFR GLMN FKBPL RAP1B TBC1D2 FNBP4 BBIP1 RABGGTA EMD USP48 SP1 RCOR1 BAP1 RBFA SEMA3A IZUMO4 ZHX3 NCKAP5L MED18 AEN GOLM2 NEU1 AARSD1 ZNF487 EED NFKBIE SLC35A4 TMEM50B LPAR1 WDR75 RMP64 FIP1L1 RNF41 POLR2I RUFY2 NPM1 CDC50A SHC1 ALDH4A1 RAD23A RHEBL1 GTF2A1 MANBAL PPCDC SPATS2 KCTD7 MRPS28 CCL2 SLC25A17 OSR2 YWHAE ARCN1 NIT1 TXNDC12 COX8A NKTR DOLK PRPF8 LSM3 DCPH1 PTAR1 TIGD6 RNF157 BEND6 PHF5A PRRC2A RWDD1 NUCKS1 SAT1 MPC2 LYRM2 SLC22A4 CEP85 BAG1 POP7 RPRD1B CACNB3 UQCRC2 PBXIP1 GOLPH3L TMEM45A SNX15 FBXO38 MRPL27 DSTN ANKRD13A CCNT1 HNRNPH3 DHX29 SEPTIN2 COL8A1 SOCS4 MRPL51 SYNCRIP LGALS1 TBK1 CCDC90B SNRPA FAF2 ASXL1 PNRC1 EIF4A1 MINK1 BAG2 PMF1-BGLAP BUD31 TRAF4 DYNC2H1 IQGAP1 LCMT2 POLR3D NKAPD1 SPCS2 HINFP TCEANC RIF1 STX4 PRKAA1 RIC8B RHOQ LIG3 STAT3 COL6A3 RAF1 KATNAL1 VPS11 ARPC3 VAMP4 CCDC107 APH1A SRR PCNX4 DGKH RPL6 FNDC3A MAPRE1 ARRDC3 MAFF P4HA1 LZTS2 BCL7B RPL19 TRIM56 ZNF235 ZNF326 MED13 AFG3L2 MTERF3 USP1 PHC3 HLA-E COA4 SHLD3 RBM14 GSS MYL6 NFU1 QRICH1 TOMM6 BRD2 CDT1 CD63 TMSB4X VARS1 LAPTM4A EIF2S2 GPR19 KRT19 KDM4A ZSCAN22 CREBL2 DNMBP DNAJC28 HAT1 HSPA1B MED1 CMSS1 ZNF441 CRAT ZCCHC7 BBS12 AP2S1 PLAUR USP8 YWHAZ COPB2 BLZF1 PGAP2 CCDC82 SCYL2 RCBTB2 DOHH ZBED5 CSTF1 U2AF2 C4orf33 MYL12A MSL2 RPS8 CZIB PARVA PPP1R11 TUBB STRAP RAD54L BIRC2 ING3 NRDE2 ALKBH7 NCDN ZKSCAN5 ALS2 ANXA7 TSPYL1 SBNO2 KLF6 RPL13 METAP1D HNRNPUL1 STAT2 NRM SLC17A5 TOR1AIP2 HMG20B POU6F1 DDX39B STAM2 PSMD3 ALG8 GTPBP1 PIGP TYK2 GPR3 TTC23 NAGA L3HYPDH GIN1 CFAP36 ZFP91 DPH6 TOMM70 TOB2 MYADM ATP5PD IFT81 TMED5 RPL9 CDC42EP2 BROX ZNF274 PPP6R3 PRPF3 RSPRY1 CNOT1 ARL6IP6 MTF2 IPO9 ZNF397 DDX20 PSMG1 ISCA2 ASXL2 SNRPA1 TDP2 MAP3K6 NFE2L1 TIGD1 RPP40 TINF2 SLC44A2 GTF2E1 TOPORS BCDIN3D PSMD7 PABPN1 CHMP1B RRP36 OSCP1 CSKMT SRP14 EP300 H1-0 GPATCH3 CCDC97 ITPRID2 RPL11 UBE2H TNPO2 DAPK3 VPS39 KRABD4 TPMT UBL7 SAP30BP MICU3 DDX47 SON PHTF1 RPL22L1 DRAM1 ZNF513 HNRNPA2B1 NR4A3 ASH2L FAM131A ZNF615 ANGPTL5 MEX3A HNRNPUL2
